Paper: PMC11856769
Gene lists read by software from the paper's tables and supplementary files (Rummagene). Names were converted to human gene symbols, whatever the organism studied; row order is not kept.

Column: ijms-26-01779.nxml-Table_1-Gene
Genes (5): EDN1 PLAT SERPINE1 THBS1 VWF
